Paper: PMC8053339
Source: Rummagene, which extracts columns of genes from supplementary tables. Genes are given as human symbols even where the study used another organism, and not in the table's order.

Column: jnnp-2020-325014.nxml--Gene
Caption: uncertain significance, or absent from ClinVar and met our criteria for predicted pathogenic variants (**table 3**)  Variants of unconfirmed significance with potential for pathogenicity in ALS-associated genesALS2ANXA11ARHGEF28ATXN2CHMP2BDCTN1ERBB4EWSR1KIF5ANEK1SETXSPASTSPG11SPG20SQSTM1TAF15TARDBPVAPBVPS54
Genes (19): VPS54, SPART, NEK1, SPAST, DCTN1, CHMP2B, TAF15, SQSTM1, KIF5A, SETX, ATXN2, EWSR1, ARHGEF28, ANXA11, TARDBP, ERBB4, VAPB, SPG11, ALS2
